Source: Rummagene, which extracts columns of genes from supplementary tables. Genes are given as human symbols even where the study used another organism, and not in the table's order.

Genes (1638): CAPN5 FIGN LTBP4 MSX2 TP73 MGAT4C GPIHBP1 COL19A1 PIANP IL6 TMEM145 ABCE1 NTRK3 KIF5A TXK MKX NUPR2 NME1 RPF2 CNTN2 PLIN4 GALNT12 ACADS FGD2 CCT6A TLCD2 CAVIN3 WDR4 EYA2 OTOP3 PCP4L1 SIM2 EGFL6 AP3S2 PLP1 ABO HOXD1 CCN4 TMEM238L VSTM2A CALU LZTS3 PPARGC1A NTN4 TLX1 SLC17A4 SULF1 ZSCAN23 GPR3 DPP10 CLIC6 IKZF1 OTOA KLK11 PTP4A3 H1-2 POU2AF1 C2CD4A SIGLEC15 ARX COL10A1 CEACAM6 GPSM2 CSF1R SLC23A3 KCNJ8 CA4 ZNF703 EPYC HCAR2 NEUROG3 SYTL4 CNTNAP3 PRR36 RP1 GPCPD1 BRCA1 SLC36A1 CDH22 GTF2IRD1 ANKRD53 ADAMDEC1 YPEL4 LIPC SRM MMP25 TNFRSF13B KNDC1 SFMBT2 CHRNA5 ANGPT2 MAT1A IL17RD PABPC1L ADGRG1 FOXS1 BIRC5 AMELX IRAG2 CAPN13 DLX6 PTPN21 SGSM1 REEP2 SKA3 NIPAL1 MMS22L ASB11 UBTD1 TMEM59L CYP2W1 ZNF860 PTK7 TIPE3 STC2 DGKA LGALS4 TMEM100 EIF5A2 GSG1 ACVRL1 ANKRD13B POP1 EVPL CDC20 TXNRD3 FIGNL1 PID1 KRT1 PDCD4 TMOD1 ELFN2 PLAC9 SMIM14 PDZD4 VDR SLCO2B1 SLC9A1 CLEC4F DSG4 GPR15LG KLK7 IQGAP2 CCNP WSCD1 GPR15 MFAP4 VSNL1 SLC13A3 SPOCK3 KIF26B CPT1A KAT2B EVA1A RETREG1 WDR62 SERPIND1 ASPG KCNK3 SLC47A1 PROB1 LTK PJA1 PNPLA3 AKR1C2 CHGB GSTM2 BGN SPNS2 ENTREP1 UCN3 DRGX WFS1 BEST4 POU3F3 FAM227A MATN3 VSIR PYCR3 TIFAB SLC9B2 MSLN CTNND2 KRT17 KIF14 TOMM34 SLC2A1 ATP6V0D2 ETHE1 GABRD NPHP1 SCGN KCNH4 MRPL17 HENMT1 RHCG GNE CLEC5A CPT2 SLCO1B3 NLGN4X SPRR1B FXYD4 CD160 CRYBA2 FASN ITGB7 OLR1 NMB ABHD3 VWA3B FRMPD4 CKS2 AMER3 VAT1L HCN1 P2RX1 RPS21 CD38 CYP2B6 JPH1 STARD9 SLC8A3 EIF4EBP1 TLX3 SYP TRIM16 DDX21 MT1HL1 IGSF9 MPP3 CNNM2 DUSP10 NAT16 CCN5 PACSIN1 COL4A3 GPR78 NUGGC MYEOV TRMT112 RNF152 COL25A1 DHCR7 HTR3E VIP LDLRAD2 RBKS BCL2 TM4SF19 GALNT8 CST2 FXYD3 MCM10 ZNF304 POU2F2 CDKN2B GJA4 UHRF1 PDLIM7 ENPP2 GRIA4 FRMD5 CEP72 TKT C1orf115 PIR CIP2A DPYD GABRE HOMER1 RIC3 SLC25A34 CPAMD8 ECI2 KCTD12 HRCT1 PKHD1L1 LGR6 ASIC1 MOCS1 NTMT1 LYPD8 MTNR1A RPP40 C11orf86 LXN TNFRSF11B CLIC3 ADCY5 HCAR3 LZTS1 RAB36 KIF18A CADPS PLAAT2 B3GNT8 TJP3 DYNLT3 ARL14 CCL8 ELAVL3 MFAP5 TPPP2 CDK1 COMP SEM1 ELFN1 SEMA3A APELA SMPDL3A CPNE8 RGR FOXM1 PLEKHN1 EPHB3 TRIP13 PHOX2B CHGA PTH1R NAT14 P2RY8 PIK3R6 LRRC10B SEMA6D RIOK3 MAPK15 RBM24 TEX11 CTXND1 MLXIPL CGREF1 MLIP CCL23 RAB27A GALNT6 PODXL2 DPEP3 SYTL2 TREM1 MYBPC2 DSCAML1 DNA2 DSC2 PDE9A GAP43 PLPP1 MYADML2 SERPINB5 HYDIN DPY19L1 ENDOD1 EPOP RNF39 IFT56 FBLIM1 RIMS4 WDHD1 ABCB11 LUZP2 PDE1C INHBA REEP6 DPT SERPINE1 FLT3 C6 SPMIP4 HIF3A CCDC68 ADD2 TMEM132D SYNPO2 DUSP26 SEMA3D NOP58 ZBTB7B KCNMB4 AKR1E2 SPTBN5 SULT1C2 MIXL1 MRGBP HDAC9 UGT2A3 CNTN3 CA2 CFD FMN2 ASB2 MFSD6L EPB41L4B SLC7A5 TFAP2A PPA1 SCUBE3 SSBP2 NR3C1 PSAT1 RAB3C CKAP2L MYOM1 SYNE1 SLC6A19 ENAM ZG16 COL4A4 PRKDC TTC22 LRFN1 RPL22L1 PDCD5 APLN SPINK2 IL11 UGT1A8 GPAT3 CDCA5 PLS1 GREM2 BCAS1 DYNLT2B POLR3G GINS3 VILL GCG CST1 AKR1C3 SLC26A9 HK2 AQP8 ZNF671 PITX1 ZNF829 HAGHL TRIM36 ADRA1A SCTR DNASE1L3 PRR19 RBM47 HSD17B2 GDPD3 KIF3A CHST8 SLC23A1 TMEM37 GLDC ACACB TMEM270 FKBP10 PI16 ENHO BMP2 PRAME IRX2 MEP1A SUGCT ANKRD12 CYP4X1 TMEM253 TMEFF2 P2RY13 SH2D6 CBLN2 ST6GALNAC5 CXCL3 ANK2 KLC3 GRIK2 GABRG1 GPR37L1 SSC4D TEAD4 TDRD10 CDCA3 ADCY9 MAP3K20 NR5A2 HOXA11 GPR34 ADH1A COL9A3 NOTO ADAMTS6 CD163L1 PLCL2 SLC25A18 ACKR2 SULT1A2 TMEM236 TAFA5 BRIX1 DCAF4L1 SLC52A1 VPS35L ALKBH2 IL16 STRA6 SLC24A4 POLB ANKS1B NOVA1 CCDC78 TM6SF2 FIBIN XCR1 IL1RAPL1 PDE3A GPR27 CHST4 DHRS7C PLOD3 PKIB SSTR5 CDH3 B3GALT1 GPR19 RAB42 GPRIN2 PTGDR HTR7 PHLDA2 A2M MOGAT2 SALL1 HRK ILDR2 GPR142 PHLPP2 CNGA3 PAQR5 NEURL1B SNRPF SH3GL2 DOCK2 PRRT1 NGB DOCK8 MTHFD2 FAM163B CCDC150 SLC35G1 KCNG3 CA9 KLHL34 FAM151A MPEG1 H2AC25 RRM2 COXFA4L3 DISP2 TREH ARHGAP44 ACVR1C BCL2L12 PKMYT1 CFAP54 CCR8 EVI2B RELN CFP LDLRAD3 SLC27A6 KIT FRMD1 HS3ST6 HSD17B11 SFRP5 C1QTNF7 TIPIN SPECC1 HMGCLL1 CRABP2 RAD51AP1 TGFBI ZMYND19 PYCR1 GCNT3 DMKN CCDC86 MS4A10 ASTN1 TXNDC5 NOTCH3 IL6R SCNN1G AGTR1 UNC79 CAMK1D XRCC2 FXYD5 SIGMAR1 MCF2L2 C14orf180 FPR2 YY2 MPPED1 GOLGA8S ABCC8 DKK4 PEAK3 PLEKHB1 ZNF43 CENPI MT1F PARPBP COL1A1 DNAAF11 CWH43 A2ML1 AQP9 RNASE1 SLC30A4 BIRC3 CNKSR2 LRRC75A STMN2 GPR82 ETV4 FUT1 PDRG1 TPD52L1 LSP1 ASNS KIF18B PLEKHG4 BLACAT1 TRPM6 SLC18A3 ZNF239 ZC3H12C SLC4A4 GFI1B PSMA7 NRG2 COL4A5 DENND5B NHERF1 MORC4 NR4A1 LSMEM2 AKAP19 MMRN1 SFTA2 SCARA5 ZNF114 CREB3L3 CCNB1 TRAP1 TNFRSF17 AKAP9 PHKA1 LIF SLC7A11 ADORA3 MET FRRS1L NXPE1 FERMT1 TDP2 SCNN1B SLC29A1 CHAT HDC ZNF575 GSDMC C16orf89 PAQR8 PMEPA1 BCAN PLCG2 SPDYC PADI3 AKR1B10 GPA33 SLC20A1 SESN2 PRRX2 AHRR KRT20 TLR7 EME1 PGCKA1 AP3M2 FCER2 PRELID3A DNAH14 SRCIN1 SCN3B DHRS2 STK3 C8orf74 ROPN1 C1orf162 AQP5 MMP9 COL4A1 NBPF1 SOX14 CDH11 GMPR LY6G6F MTM1 EBI3 CKB SPTLC3 C14orf132 CITED2 NBEAL1 CMBL CD177 LRRC1 B3GALT4 P2RX4 TROAP KRT6A SLC60A1 AKAP5 PLA2G3 EHHADH CTHRC1 KCNE2 MIGA2 FADS1 COL8A1 PAK3 SQOR PPP1R16B KCNK9 EPHA2 TNFRSF11A PROX1 MPP2 SPP1 LINGO1 BST1 TTC16 FAM131C DHRS11 ABCA9 ISLR UGT2B11 ARRDC4 SGK1 LRP8 FAM241B IL13RA2 CHST5 SIPA1L2 LIMA1 WDR35 ASPNAT SHE RCAN2 KIF4A TMEM82 HHLA2 PPP1R13L GJB5 CDCA4 MYO1A CENPA CREG2 LOXL2 ADAMTS12 PTPN12 RUVBL1 ASAP3 LBP LY6E TMCC3 ITPKA CA7 RUNDC3B SLC5A6 TMIGD2 KRT23 BAALC LAX1 NKAIN3 ANLN SDCBP2 RAB37 TWIST1 BIN2 KCNN4 SCUBE1 KLHL6 FMO4 FMO5 IFT22 SEMA4G HROB PODXL S100P RNF183 COL12A1 CNTN4 SAXO1 SERPINB7 EFHC2 PLCD1 SLC37A2 ADAM12 ONECUT3 B3GNT7 OTOP2 CD44 MAL SIGLEC8 PRSS22 BMP3 PDPN PDE6G ISM1 CDR2L PLAC8 TMEM72 VASH2 MAMDC2 ECRG4 CST4 BDKRB2 RMDN2 TMEM213 NDRG2 HIGD1A KLHL29 CDKL1 STMN4 OTUD7A RSL1D1 KCTD16 LRRC66 VASN EDIL3 ADAMTSL1 CFAP263 PLAU SLC6A15 ACSL6 FGL2 RANBP17 ACOX1 MFAP2 SLC39A6 PRR33 KCNN3 TESK2 FADS2 PLS3 TOP1MT TMEM158 TNFRSF12A SLC9A3 NEFL MYT1 DLGAP2 SLFN12L SMCO2 LEAP2 EPHA10 EPHX2 CFAP251 BDH1 SCIN BDKRB1 KIF2C OMG SST TMEM255B TMEM97 CRABP1 TMEM132A KLF4 BLNK KRT6B NHS SLC16A12 MXD1 SLC25A23 PLCXD3 ADAM21 S100A11 ETFDH MAGI3 KLKB1 CDC14A TACR1 RNF112 PGGHG RANBP1 DAO CPM CNTN1 PADI2 URB1 KIAA1549L SERPINH1 MCAM GDPD2 VWC2 HTRA1 CILP CLEC4G ACAN GRAMD1A PC RSPO2 TEF SLC2A10 CDC25A TCF21 CERS4 GUCA2B LAGE3 BMP6 MUC5AC ATG9B P2RY14 CHEK1 IFITM3 CHST13 NEK2 AUNIP UNC5D MYO1D TNFSF4 CASP5 MYH11 PTPRH SIDT1 KLF9 KCNT2 SCX MAN1A1 FJX1 RETSAT CARD14 NPM2 TNFSF14 CALB1 PPIL1 SCG2 ACSF2 ACSM1 GLTP HSD11B2 CD27 RFX6 CLDN23 GNG4 ZNF367 BARX2 ACSM5 ABCA5 IL1A LGALS9C DCAF13 THBS2 ZBTB7C MGAT4A CA1 ZNF257 FAM111B CES2 CBX2 CNNM1 IFITM1 IL18RAP PCDH10 CBX4 AKAP7 UGT1A6 GNG7 HMOX1 ZP3 YAE1 SOCS2 CHCHD6 SRMS INSL5 LY6G6F-LY6G6D TSPAN7 ADGRV1 ADAM28 PCSK9 PCSK6 PARM1 TMEM171 GOLM1 CENPW UBE2S ATP8A1 ZFYVE28 SLAMF7 NEXMIF LY6G6D MAPK10 LAMA1 PPP2R3A ARG2 SECTM1 ATOH8 CTPS1 PTGDR2 KCNQ5 FIBCD1 BMX TASL CD180 PGAP4 NCS1 CYP2S1 UBE2T C2orf72 BUB1 NOX4 FGF20 SERPINA4 BMP7 FAM89A RAD54L SRI SLCO4A1 MUSK TGIF2 CADM4 SPIB OTUB2 ACTL10 RHBDL3 ENTPD5 ABI3BP GRM8 SLC46A3 KRT6C PAPPA2 GPR180 DNAI4 ALDH4A1 CP COL7A1 SFRP4 FGF18 RIPK2 CSF3 IQGAP3 PLSCR4 PDE6A ATP1B2 HAPLN1 KCNB1 ITM2C PCSK2 PCDHB14 ZC3H12D BHLHE40 MS4A4E MAOA MAP2K6 SLC6A20 CLDN8 RHPN1 PTPRU LGALS7B UTS2B AHNAK SULT1B1 RAVER2 DKK1 NAAA GRHL1 TLR1 SULT1A1 IGFL2 ADAMTS4 TLL1 LMTK3 SH2D7 PCDHB9 RAB39B SLC22A3 AQP6 CDC50B PIRT MMP28 SLC25A20 BMAL2 ABCA10 MMP13 PHLDA1 MYOCD CIDEA CMTM5 SCD SFTPA2 C3orf80 OTX1 PCOLCE2 SHROOM3 KRT75 HPGDS SCUBE2 CBARP RRS1 IL10RA GOLGA7B SNRPD1 DBF4 MDFI INA MELK C6orf15 LARGE2 CNGA1 CLIC5 COL11A1 FOXRED2 PAPSS2 CNTFR ERFE SLC41A2 CASP7 SLC26A2 WNT2 SALL4 ONECUT2 ITGBL1 DUSP14 MOB3B PACC1 LDHD GRIN2A SOWAHA NEGR1 PCDH11X CDC6 RIMKLA FSIP2 VSIG2 IQANK1 OLFM3 RIMBP2 UTS2R FMO2 EEF1E1 SOX11 VGF B4GALNT4 IRX5 GNPDA1 SEMA3E CD209 CLDN2 CD96 HPGD SHMT2 BYSL RAET1L ERICH2 CSMD3 CIMIP2C HCRT PDE8A NKD1 P2RY1 FEV CCR2 DPCD FOSL1 CLEC10A PPP1R36 ZNF503 MADCAM1 JAML TMEM151B P2RY4 GNAZ SMOX AEN KLF15 CD226 GALR1 AMPD1 CES1 LRRN2 CXCL1 TRNP1 ANGPTL7 MTARC2 PLXNB3 SLC22A11 HOXB8 CGN SH3TC2 OTOGL C1QL1 LCN10 THRB TLCD4 CCL24 PRKCB BRCA2 NICOL1 STYK1 TMEM45B TCN1 ERLN CD1D HECW2 MROH8 BTBD16 DNAAF4 SLC17A8 TNS2 AZGP1 TNFRSF10B BTLA ZIC5 CYP4F8 SVOP IKZF3 MME NEUROD1 B9D1 ZNF229 MCTP2 FGFRL1 SH2D5 SERPINB2 DDX60 TPH1 DOCK10 CCNO TG S100A2 SPN DDIAS DPP6 FAM135B PRR7 AMN FLVCR2 CDH6 OSM SHISA2 EDNRA TTLL7 SRPX2 RHBDL1 PAX4 GABRG2 ADH1B PELI2 TH BEX1 ASPH BMP5 ATP8B1 WIPF3 MGLL ACAA2 GRIA3 DNAH5 SPINDOC SAMD10 FAM216B MTHFD1L PRKAR2B SHH PLCB4 CAMK2A TUBAL3 TSPAN11 KCNS3 TCEA3 AOC3 RASGRP4 KIF9 STMN3 TMEM52 CCDC158 SLITRK2 AP1S3 EXOSC5 MYOC MIER3 TENT5C MARVELD3 FNBP1 NXPE2 MEI1 TRIB3 GFI1 CPNE1 TRIM59 TMEM237 TINCR DCLK1 APPL2 MMP3 PAQR4 BTNL3 HMGA1 KRT80 HES6 NUP62CL SGCG TRIM29 EIF4E3 PTCHD1 GCSH RIPOR2 ANOS1 SNAI1 PIERCE1 SERTAD4 RECQL4 SPATA17 EIF2S2 JCHAIN ABCG2 CLDN1 NHERF4 MT1H CPNE7 NEUROG2 CAD CYSLTR2 BOP1 TSPAN1 SLC3A2 CLEC9A ZNF683 MACIR TTC28 PLCE1 CNNM4 CPEB3 FGF9 MMP8 ERICH3 CCND1 COL22A1 FCRL4 GJC3 CSF2RB GIMAP6 GRIK5 CTNNA3 CEMIP SLITRK3 LRRC3B ADAMTS19 PCLAF PIK3CG CXCL12 ERVMER34-1 APBB1IP NLRP14 ODC1 STRIP2 SLC25A45 ADH1C PLD1 DERL3 SLC30A10 SQLE ELOVL5 AQP7 WDR77 CHAC1 OTUD6B GRAMD2B CHAD CCL28 FCRL5 IQCM MELTF IDO2 TMEM147 CNIH3 DRD5 SYNC LAIR2 ZNF492 CRACD PGM1 TRAIP SLC35F1 SLC6A9 DPF3 TCF7 NTN1 MTCL1 UCN2 SLC26A3 OLFML2B PLK1 PDX1 VIT MGAT5 MATN2 GTF3A ZNF844 CSMD1 SCN4B DIRAS1 DCUN1D5 IFFO2 KCNA3 MT1G TMEM35A SH3BP4 APOBR CXCL8 KLF8 FBLN7 FAIM2 TBC1D16 ENPP1 SSTR1 BEND4 TTYH3 CEACAM7 MBOAT1 RILP IL1RN SLAMF1 GRIN2D CRHBP SLC2A12 ENPP6 KISS1 TRHDE C1QTNF2 CCDC85B FUCA1 XKRX PCDHGA1 ISM2 RTN4R TEDC2 GBX2 GIMAP7 PRDM13 RTN1 CHPF BMF FER1L6 CHP2 CNGB1 PPBP MCOLN2 CTU2 PTGER4 ERCC6L PAG1 OPRD1 KIF5C DKK2 WNT2B TNFSF10 GIPR KCTD4 GPT BRSK2 TF CAND2 BOK GFRA2 UGT1A10 LCN6 PEX26 TESC CFAP74 NECTIN4 NLRP7 FCMR SGK2 TMT1A TRPM2 SLC16A9 RIPPLY3 AGBL4 OBP2B ADTRP CD101 TEX30 NAALADL1 POLD2 ZNF469 SLC10A2 UGP2 NME2 TNFSF8 NELFCD CDK5 KCNS2 ARHGEF10 XDH KIAA0513 CIITA APCDD1 TNFSF9 SLC22A23 ZNF536 IER5L KRT9 S100A9 GRIN2B CFH PHGR1 EPB41L4A TIGD4 GAS7 E2F1 ADGRL4 ROBO2 PIPOX LRRC19 CYSLTR1 SLC27A5 DMRTA2 B3GALT5 ADRA2A WNT7B E2F7 GTPBP4 CAMK4 ITGAL KCNJ15 KRT7 ZNF772 ZZEF1 BEST3 CDHR2 CD248 SLC22A5 RUBCNL DDN IMMP2L GPR119 KRT16 MYH16 NEB CBX8 AJUBA NKD2 AVPR1B RCSD1 KLK6 SLC9A2 BCHE RBM20 FABP2 VIPR1 CHLSN PCK1 HJURP AHCYL2 RASL10B DOK7 FAP NAP1L2 SYT14 GLOD5 FSBP SNRPD2 GSG1L SPON1 HEYL ADA2 POGLUT2 UNC5C ZNF540 FBXO41 CLCA4 GLYATL1 ATP2A3 IL5RA MCEMP1 LPCAT4 MAP10 MYO15B SHCBP1 KIAA2012 SOX1 FOXD4 SUCLG2 TMPRSS2 NOTUM RIBC2 EPB41L3 MSX1 B4GALNT2 VEGFD TLN2 CDKN3 KLHL35 STX1A ATP11A C1orf210 CIBAR1 VWA5A MYH15 OR10G4 DMRTA1 GLP2R LMX1A RGS16 SH2D1B LRRC20 PDK4 S100A3 IL1R2 SIX4 SPPL2A NLGN3 SLC4A11 SLC6A6 COL4A6 ELOC COL6A5 DLX4 TMPRSS3 CHL1 MXI1 OXTR KPNA2 ME1 CDC25B PTK2B SIX2 CCNE1 LRRC8E
Column: msystems.00805-24-s0002.xlsx-Table_S8-Table_S8_The_correlation_between_tumor-associated_microbiota_and_DEGs

Genes (1070): DRGX ACSM5 CD226 SFMBT2 CAMK1D OTX1 NICOL1 PPP1R36 POP1 CDC14A SLAMF1 ZBTB7B KLHL35 ERICH2 TNFRSF11A SNAI1 KCTD4 MPP3 CNTN3 EPB41L4B TMEM145 LOXL2 KRT6A TBC1D16 RUNDC3B MRPL17 PTCHD1 COL8A1 PRR7 CXCL8 CPT2 PEAK3 NEURL1B SIX4 CHCHD6 CCL23 CGN PLAC8 TGFBI CES2 SAMD10 CD248 NLRP14 BCL2L12 AKR1B10 SLC36A1 DUSP10 PAQR5 FADS2 SLC9A1 KIAA0513 CPEB3 VWA3B VSNL1 MMS22L CRABP2 ZSCAN23 HPGD SMPDL3A RSPO2 OTUD6B GFRA2 CHGA BARX2 NBPF1 PIRT SH2D6 KCNK3 TMIGD2 TXNRD3 VGF MIER3 TNFSF9 SALL4 SPECC1 CLDN1 WDR77 RANBP1 GCG RNASE1 DCUN1D5 MDFI AEN HJURP KRT7 CHAD PLEKHN1 PTGDR FAM227A ASB2 NELFCD OLR1 PHLDA2 SH3GL2 RFX6 TMEM236 ADAM21 NCS1 SLC7A5 KIF5C CLEC10A TMEM37 NUGGC NTN1 CHLSN ZNF503 SFRP4 PRSS22 UBE2S RMDN2 MTHFD1L RGS16 BCL2 PHLPP2 NHS VWC2 RNF152 SRM PHLDA1 IFT56 RBKS PAG1 GFI1B SLC4A11 ACSF2 SCIN SPNS2 MPEG1 SQOR P2RY1 CCDC85B CPNE7 TJP3 PRR36 TPH1 TCEA3 PIK3CG BMP6 IL16 GSG1L TPD52L1 AKR1E2 GPA33 CAD DNAAF4 CFAP74 UBE2T BMP5 COL4A6 C1QTNF7 RAB37 RBM20 ENPP2 TMEM100 TMEM213 SULT1A1 COL22A1 DIRAS1 GPR142 MAP3K20 PDRG1 GDPD2 DHRS11 AZGP1 CNTN2 PAK3 GNG7 NOX4 ADAMTS4 CSF3 RAD54L BIRC5 PARM1 PDE9A SEMA3E FOSL1 EXOSC5 TNFRSF12A CDC6 PI16 SHROOM3 ENDOD1 MYEOV MAT1A UCN3 ZNF469 TRIB3 IQGAP2 SLC2A10 LINGO1 FGL2 BMF ITGBL1 CHPF SH3TC2 RBM24 GRIA4 ACVRL1 PID1 SHMT2 KLHL29 RUVBL1 ANKRD13B RIMBP2 MMP28 DKK4 VDR TEDC2 DMRTA1 PDE8A NEFL TRIP13 SLC27A6 BTLA RSL1D1 CPNE8 PDCD4 PPBP TMEM237 LAMA1 UCN2 KRT23 BYSL EDNRA SIGMAR1 MARVELD3 PCSK6 CAPN13 CSF2RB KCNQ5 TSPAN1 RASL10B SLC6A20 STMN2 MCEMP1 RIMS4 SIM2 MYO1D EVA1A CD180 RAB42 CMBL MET KIF3A TLR1 CDC25B E2F1 AQP7 BDH1 SLC30A4 MUSK IFITM3 SERPINH1 CNNM4 POU2AF1 SUGCT CNGA1 CDC25A RANBP17 THBS2 SLC23A3 CTU2 PLP1 PODXL PLPP1 GRIN2B CHEK1 TMEM132A ADGRG1 KIAA1549L ZZEF1 NKD2 SLC7A11 SVOP TEF PTGER4 GRIN2A MCM10 AMELX GPR180 GLTP CCDC86 SYTL2 FJX1 MORC4 CD38 AGBL4 TINCR SDCBP2 SULF1 BEST4 AKAP19 SLC30A10 SIGLEC8 BEND4 TLN2 LTBP4 BTBD16 BOK ZBTB7C WNT2B NKD1 ANKRD12 STK3 PMEPA1 PYCR3 GAS7 KIT SYNC SLC22A23 PABPC1L PDK4 LAGE3 LY6E YAE1 GUCA2B AP3M2 CKS2 SEMA3A UHRF1 DISP2 CYP2B6 NUP62CL SLC47A1 LARGE2 WDR35 MFAP2 KPNA2 FNBP1 SESN2 ADTRP CLDN2 SGK2 SCARA5 FAP GPR3 IFFO2 DPF3 DUSP14 IKZF3 RPL22L1 ATP11A SLC22A5 UGT2A3 BOP1 ENPP6 FBLIM1 ADAMTS19 EIF4EBP1 PDCD5 VSTM2A SLAMF7 ASTN1 TTC22 ADA2 KIF9 TESC C1orf210 DNAH5 GLDC DKK1 ZNF683 NME1 RHPN1 COL11A1 MOCS1 PCDHB14 AVPR1B DHRS2 SEMA3D ERLN BST1 VSIG2 NPHP1 RAVER2 ZNF829 EIF2S2 WNT7B TREM1 PCDHGA1 BGN PTGDR2 FPR2 PAPSS2 P2RY4 EHHADH ETHE1 MYOM1 DNASE1L3 KLF9 ZC3H12D C2CD4A TMEM72 TMEM171 KRT17 CDKL1 CDH6 CST2 ADAMTS12 CP ABI3BP CALU SUCLG2 GAP43 HECW2 NBEAL1 LIMA1 SPMIP4 UNC79 TTYH3 COL4A1 FIBIN CST1 FAM151A KCNS2 CFAP263 SSTR1 IQANK1 CBX8 PLS3 CHAC1 FAM89A SNRPF TTC28 SERPINB2 HRCT1 CTNNA3 PLAU COL19A1 SCGN EIF4E3 PAPPA2 CCDC150 EGFL6 TRIM29 TMT1A CD101 JCHAIN TEX11 ABCB11 CPNE1 EPB41L3 FKBP10 RAB39B HTR3E TMEM253 IL1RN INA LAX1 STMN4 SLITRK2 AKAP5 S100P BMP2 OLFML2B MRGBP ASIC1 ETV4 FBXO41 HEYL NIPAL1 LTK BCAN TESK2 HPGDS FASN CA1 MOGAT2 ABHD3 CD163L1 HSD11B2 CBX4 B3GNT8 PDX1 CNIH3 TMEM158 PPIL1 CD44 GOLM1 CDK5 CTHRC1 KLF4 SLC22A3 MGLL SCTR GRHL1 IL17RD ARHGAP44 WDR4 DKK2 OSM XRCC2 CSMD3 PDE6A GABRE PPARGC1A FCRL4 FGFRL1 CENPW HES6 SLCO4A1 TENT5C SH2D7 TOMM34 EBI3 SPP1 EVI2B GPR15LG AJUBA CBX2 AUNIP CPM UNC5C CD27 RILP DPY19L1 SPTBN5 SALL1 PLEKHG4 SOWAHA TRAP1 TFAP2A CDCA5 LRRC3B CCDC68 DYNLT2B RTN4R MSX1 CCT6A COL1A1 SCNN1B TRPM6 PSMA7 SYNE1 RAB27A HDAC9 KRT16 TMCC3 CPT1A AKAP9 CBARP ANOS1 ATP6V0D2 MMRN1 LEAP2 ENHO FLVCR2 PKMYT1 IL6R CAMK4 DPP10 GPRIN2 MLXIPL MTM1 CHST5 PPA1 SSC4D CCDC78 NECTIN4 EPB41L4A B3GALT5 VILL IFITM1 P2RY13 LZTS3 AKR1C3 DDIAS AQP9 EDIL3 TLR7 CEMIP TM6SF2 ZMYND19 UBTD1 GIMAP6 PGM1 MYOCD MEI1 E2F7 ATP8B1 ZNF772 TMEM132D PLCD1 ACAN TMEFF2 BCHE ABCA5 BMX CCR2 FOXS1 ZNF575 RAB3C HSD17B11 IL1A SST RAET1L KCNN4 TKT CLDN23 MAGI3 IGSF9 BRIX1 BHLHE40 PDE3A HMGA1 ERCC6L ACKR2 PLCL2 CA7 ERFE APOBR TCF7 SPON1 GSDMC S100A3 RIOK3 COXFA4L3 RNF112 NR5A2 ELFN1 IMMP2L URB1 ACADS CA4 AHNAK SLC2A1 C1orf115 S100A9 DSC2 DDX60 CDKN3 PTPN12 MELK STMN3 SOX14 KLC3 SCG2 SQLE SCN3B PLA2G3 MEP1A TIFAB SPIB NAAA GRAMD2B FER1L6 ELAVL3 NLRP7 ALKBH2 C14orf132 SMIM14 EIF5A2 CNNM1 SGSM1 ROBO2 BIN2 SLC60A1 DPCD NOP58 SLC9A2 MXI1 PAQR8 HCN1 SCNN1G CLEC9A TGIF2 AMPD1 ADAM12 BMAL2 CA2 HAPLN1 RCSD1 CFAP54 CITED2 SERPINA4 VSIR MCAM IRX5 SERTAD4 SLC26A3 PITX1 ENTREP1 RELN LIPC PLOD3 SOX11 SLC46A3 TXK POLR3G DOCK10 TNFSF10 HMGCLL1 TNFSF8 HIGD1A DAO UGT1A10 CDH3 IL13RA2 RCAN2 MAPK15 WDR62 JPH1 VASH2 SLC4A4 TMEM255B DDN PPP2R3A SHCBP1 SLC25A20 RIMKLA CEP72 STRIP2 RETSAT COL10A1 AHCYL2 CLEC5A LRRC8E TDP2 LXN ZNF860 SFTA2 TRMT112 ABCE1 MSX2 IFT22 TMEM147 CD177 PCSK9 KCNJ8 C6orf15 CTNND2 CRYBA2 ANLN STC2 SPINDOC GPCPD1 GRIN2D IL1R2 TMEM238L ZFYVE28 MFAP4 CCNE1 P2RX4 SLC3A2 VASN PTH1R INHBA SGCG NTMT1 EEF1E1 CNTN1 UGP2 SPPL2A FGF18 PHKA1 ETFDH EPHX2 KLK7 HTR7 APELA SGK1 ME1 AQP8 MTNR1A LIF P2RY14 IL11 ECI2 FAM241B UGT1A8 ZNF844 PDPN ZNF492 TEAD4 SKA3 SLC5A6 COMP NTN4 GABRD PLS1 ADORA3 FRMD1 KCNS3 PADI2 STRA6 POLD2 EPHA2 TNFRSF13B SLC17A4 RIPK2 TMPRSS2 KCNN3 TRIM16 SLC16A9 IQGAP3 TSPAN7 OTUB2 TCN1 GOLGA7B TIPE3 MIGA2 STYK1 OPRD1 CKB SH2D1B GLP2R ENTPD5 GIMAP7 IKZF1 ADCY9 NAT16 PSAT1 AHRR NEXMIF SLC22A11 KLHL6 TG KRT6B ATG9B CCNO MMP3 LDLRAD3 MYH15 ASAP3 SEMA6D CADM4 SLC9B2 PRKAR2B APLN GTPBP4 CTPS1 ANGPT2 BLACAT1 SCD ITGB7 IL5RA NLGN4X KIF26B GPR78 OTOP2 HOMER1 NAP1L2 MATN2 CNTN4 DCAF13 CBLN2 CCND1 KCNK9 SERPINE1 GPAT3 B9D1 C2orf72 CWH43 GTF3A KLF15 POLB NEB MAMDC2 RP1 IER5L NHERF4 GNPDA1 SSBP2 SLC25A18 WNT2 BMP3 GPR15 PGGHG EPYC CCDC158 ADAMTS6 RRS1 KLK6 ZP3 ZNF536 SPINK2 NDRG2 LRRC19 FAM216B CST4 CHP2 STX1A SLC26A2 ZNF304 SLCO1B3 FMO4 ENPP1 ITM2C CNNM2 LMX1A CLDN8 MOB3B ACAA2 LBP NOTCH3 CREB3L3 CALB1 CAPN5 LGALS9C TASL COL12A1 MTHFD2 GALNT12 SHISA2 CDR2L CXCL12 SNRPD2 GREM2 SPRR1B COL7A1 EPOP CYSLTR2 DOCK2 REEP6 TLCD2 ACVR1C LUZP2 DLX4 SLC41A2 PLCG2 CDH22 DBF4 PLD1 CDKN2B CARD14 NOTUM HOXD1 DNAH14 CFH FCRL5 S100A2 ACACB GTF2IRD1 PYCR1 RETREG1 RPS21 ADAMDEC1 SERPINB5 ZNF671 S100A11 ABCG2 PTK2B YPEL4 MAOA LRRC20 TTC16 ATOH8 HAGHL NAALADL1 B3GALT4 CLIC5 AKAP7 PAQR4 ITPKA ALDH4A1 KCNJ15 NME2 P2RY8 ZG16 KRT75 SULT1B1 FEV CGREF1 ODC1 PKIB P2RX1 AKR1C2 LRP8 LGALS7B VPS35L OXTR PKHD1L1 PCK1 CYP4X1 MMP13 KCNA3 TMEM45B SLC6A6 TRIM59 SOCS2 VIP GJA4 ADCY5 DHCR7 PLCE1 LRRC10B TCF21 FAM135B GPR27 PTPN21 SLC25A23 PDLIM7 SLC27A5 GRIA3 SRPX2 HTRA1 THRB SLC25A34 FAM163B CDCA4 KIF14 LDHD DERL3 SLITRK3 CXCL1 ZNF229 FIGN FUT1 PIANP ADAMTSL1 NAT14 TMPRSS3 TNFRSF17 DUSP26 AP3S2 BMP7 GNE CHL1 MGAT4A PLK1 KRT80 PEX26 SRCIN1 APPL2 CYSLTR1 ACOX1 CNGA3 HHLA2 GPR34 ZNF239 TOP1MT CD209 ABCA9 CPAMD8 LRRN2 SMOX PRELID3A SULT1A2 RPP40 LRRC66 FMO5 SLC6A19 ARRDC4 CD96 LMTK3 WSCD1 PTP4A3 MBOAT1 RAB36 HIF3A FLT3 CA9 TROAP SCX CD160 C3orf80 B3GALT1 ARG2 HSD17B2 TACR1 FUCA1 GPR82 LZTS1 TXNDC5 SAXO1 ELOC RPF2 SLCO2B1 LGALS4 SEM1
Column: msystems.00805-24-s0002.xlsx-Table_S9-Table_S9_The_survival_analysis_of_tumor-associated_microbiota_related_DEGs_based_on_TCGA_database

Genes (18): CCDC78 SYTL2 NIPAL1 AKAP5 GABRE SUCLG2 TNFRSF11A DLX4 SMOX PPARGC1A IER5L SALL1 TENT5C PLS1 PGGHG DSC2 FOXS1 ZNF829
Column: msystems.00805-24-s0002.xlsx-Table_S10-Table_S9_Statistical_information_of_microbiota_associated_survival_genes

Genes (17): GABRE BTLA SALL1 AKAP5 PLS1 CCDC78 PGGHG SYTL2 FOXS1 SLAMF7 DLX4 TNFRSF17 GPR82 P2RY13 SUCLG2 TENT5C ZNF829
Column: msystems.00805-24-s0002.xlsx-Table_S10-Unnamed_1

Genes (18): IER5L DLX4 GPR82 AKAP5 SYTL2 DSC2 TNFRSF11A GABRE KRT16 NIPAL1 FOXS1 ATP8B1 PLS1 SALL1 PPARGC1A SUCLG2 PGGHG ZNF829
Column: msystems.00805-24-s0002.xlsx-Table_S10-Unnamed_2

Genes (6): PI16 TEX11 RNASE1 KRT16 FBXO41 PARM1
Column: msystems.00805-24-s0002.xlsx-Table_S10-Unnamed_3

Genes (14): TPD52L1 MAGI3 CTU2 SYTL2 AKAP5 KRT16 ZNF829 NEURL1B RANBP1 UNC5C CCDC78 GPR82 POLR3G PLS1
Column: msystems.00805-24-s0002.xlsx-Table_S10-Unnamed_4

Genes (40): EIF4E3 OTUB2 HIGD1A TEX11 IER5L SUCLG2 ITGBL1 PPARGC1A ZNF829 FJX1 CPT2 GABRE TNFRSF17 POLR3G FOXS1 PARM1 TNFRSF11A SNAI1 STC2 ALDH4A1 SYTL2 MARVELD3 RUVBL1 TLCD2 NOTCH3 SMOX C6orf15 PLOD3 FUCA1 BTLA DSC2 ADAMTS4 ATP8B1 CCDC78 ELFN1 CXCL8 TENT5C UNC5C GSDMC SALL1
Column: msystems.00805-24-s0002.xlsx-Table_S10-Unnamed_5

Genes (27): STC2 FUCA1 TEX11 FOXS1 ITGBL1 SNAI1 SMOX GABRE CPT2 EIF4E3 FJX1 ADAMTS4 SALL1 SUCLG2 GABRD NOTCH3 PPARGC1A POLR3G ZNF829 HIGD1A TNFRSF11A OTUB2 APELA UNC5C TENT5C CCDC78 SYTL2
Column: msystems.00805-24-s0002.xlsx-Table_S10-Unnamed_6

Genes (45): CCDC78 SUCLG2 TEX11 GABRD LZTS3 GABRE SMOX ADAMTS4 EIF4E3 FUCA1 STC2 ITGBL1 RUVBL1 TNFRSF11A TNFRSF17 P2RY13 POLR3G OTUB2 RNASE1 APELA KRT16 CPT2 FJX1 MARVELD3 TENT5C UNC5C ELFN1 HIGD1A ATP8B1 NOTCH3 BTLA PLOD3 FOXS1 PARM1 SNAI1 ALDH4A1 SALL1 ZNF829 SERTAD4 NAT16 CXCL8 SYTL2 DSC2 PPARGC1A C6orf15
Column: msystems.00805-24-s0002.xlsx-Table_S10-Unnamed_7

Genes (36): CPT2 ABCA5 TENT5C SALL1 SNAI1 FUCA1 POLR3G PPARGC1A NCS1 ZNF829 IL1A ADAMTS4 ITGBL1 C6orf15 GPR180 KPNA2 OTUB2 ABCE1 TEX11 UNC5C ELFN1 TLCD2 TNFRSF17 RNASE1 EIF4E3 RUVBL1 MMP3 NOTCH3 SMOX CXCL8 STC2 BCAN MARVELD3 FJX1 CHEK1 SERTAD4
Column: msystems.00805-24-s0002.xlsx-Table_S10-Unnamed_8

Genes (25): TNFRSF17 SUCLG2 POLR3G PPARGC1A GABRE FOXS1 GPR82 FJX1 TENT5C TNFRSF11A P2RY13 AKAP5 ZNF829 NOTCH3 BTLA IER5L SYTL2 HIGD1A STC2 SMOX SALL1 EIF4E3 PLOD3 CCDC78 ALDH4A1
Column: msystems.00805-24-s0002.xlsx-Table_S10-Unnamed_10

Genes (32): SUCLG2 TEX11 DSC2 ZNF829 TNFRSF17 SNAI1 GABRE POLR3G FUCA1 NAT16 TNFRSF11A APELA SMOX NOTCH3 ALDH4A1 STC2 FJX1 HIGD1A ADAMTS4 SYTL2 PPARGC1A TENT5C SALL1 ITGBL1 EIF4E3 BTLA PLOD3 IER5L OTUB2 FOXS1 CPT2 CCDC78
Column: msystems.00805-24-s0002.xlsx-Table_S10-Unnamed_11

Genes (50): GPR180 PPARGC1A SERTAD4 FOXS1 NOTCH3 GABRE ZNF829 NCS1 SUCLG2 FJX1 MARVELD3 FCRL5 SALL1 ERFE PLOD3 PARM1 STC2 BTLA ALDH4A1 RUVBL1 TENT5C ADAMTS4 SLAMF7 EIF4E3 GSDMC OTUB2 POU2AF1 ITGBL1 TEX11 C6orf15 BCAN RNASE1 ELFN1 CPT2 ATP8B1 FUCA1 CXCL8 IER5L POLR3G TNFRSF11A TNFRSF17 CCDC78 SMOX MMP3 HIGD1A TTYH3 SNAI1 KIF3A KPNA2 TLCD2
Column: msystems.00805-24-s0002.xlsx-Table_S10-Unnamed_12

Genes (24): ALDH4A1 FOXS1 FUCA1 POLR3G NIPAL1 SALL1 NAT16 STC2 EIF4E3 SYTL2 ZNF829 CTU2 TPD52L1 SERTAD4 PPARGC1A DLX4 GABRE NLRP14 UNC5C TEX11 ATP8B1 SMOX TNFRSF11A CCDC78
Column: msystems.00805-24-s0002.xlsx-Table_S10-Unnamed_13

Genes (44): TENT5C ERFE EIF4E3 SNAI1 PARM1 IER5L KRT16 PPARGC1A C6orf15 CPT2 MARVELD3 ADAMTS4 GABRE TNFRSF11A POLR3G TIPE3 SMOX SUCLG2 IL1A CCDC78 TEX11 HIGD1A ITGBL1 NCS1 FJX1 CXCL8 OTUB2 STC2 RNASE1 BTLA UNC5C TTYH3 FOXS1 GSDMC NOTCH3 GPR180 ZNF829 FUCA1 ALDH4A1 SALL1 ELFN1 TLCD2 PLOD3 TNFRSF17
Column: msystems.00805-24-s0002.xlsx-Table_S10-Unnamed_14

Genes (13): RUVBL1 MMP3 ADAMTS4 FUCA1 POLR3G SMOX CPT2 STC2 FJX1 ZNF829 PPARGC1A GPR180 CXCL8
Column: msystems.00805-24-s0002.xlsx-Table_S10-Unnamed_15

Genes (32): STC2 FUCA1 TENT5C OTUB2 PARM1 FOXS1 SALL1 TNFRSF11A GABRE PLOD3 CPT2 POLR3G ATP8B1 SMOX SUCLG2 FJX1 ITGBL1 UNC5C CCDC78 BTLA RNASE1 GABRD TEX11 NOTCH3 ZNF829 SNAI1 ADAMTS4 PPARGC1A TNFRSF17 EIF4E3 SYTL2 HIGD1A
Column: msystems.00805-24-s0002.xlsx-Table_S10-Unnamed_16

Genes (22): GABRE RNASE1 AKAP5 PLOD3 FJX1 FOXS1 PPARGC1A BTLA TNFRSF17 SUCLG2 EIF4E3 CPT2 CCDC78 ZNF829 PGGHG ADAMTS4 ALDH4A1 FUCA1 SMOX SALL1 TENT5C STC2
Column: msystems.00805-24-s0002.xlsx-Table_S10-Unnamed_17

Genes (24): CXCL8 TENT5C SUCLG2 SYTL2 SNAI1 FOXS1 SMOX ITGBL1 TEX11 ZNF829 PARM1 CCDC78 UNC5C POLR3G CPT2 ADAMTS4 SALL1 FUCA1 TNFRSF17 PPARGC1A GABRE STC2 SERTAD4 NOTCH3
Column: msystems.00805-24-s0002.xlsx-Table_S10-Unnamed_18

Genes (35): ITGBL1 EIF4E3 MARVELD3 OTUB2 TEX11 PARM1 UNC5C HIGD1A KRT16 TNFRSF17 GPR180 ZNF829 CXCL8 SUCLG2 C6orf15 FJX1 APOBR ATP8B1 NOTCH3 PPARGC1A STC2 CPT2 CCDC78 SMOX ERFE ADAMTS4 SALL1 GABRE POLR3G ELFN1 TENT5C SNAI1 TLCD2 SERTAD4 FUCA1
Column: msystems.00805-24-s0002.xlsx-Table_S10-Unnamed_19

Paper: PMC11915798
